Paper: PMC12167475
Gene lists read by software from the paper's tables and supplementary files (Rummagene). Names were converted to human gene symbols, whatever the organism studied; row order is not kept.

Column: mmc1.pdf-1-Gene; mmc2.pdf-9-Gene
Genes (6): DMD, GALNTL6, GRK5, PRPF31, SPOCK1, TIAM1
